Paper: PMC3496122
Gene lists read by software from the paper's tables and supplementary files (Rummagene). Names were converted to human gene symbols, whatever the organism studied; row order is not kept.

Column: bcr3088.nxml--Unnamed_1
Caption: There were no associations of rs107**3**  Polymorphisms in mitotic pathway genesa and percent mammographic density among MCBCSb (n = 484) and SASBACb(n = 726) controlsGene NameGALNT2LOC375190MCM3TNKSKIF11STIM1AURKB
Genes (6): TNKS, MCM3, GALNT2, STIM1, KIF11, AURKB
